Paper: PMC12357255
Gene lists read by software from the paper's tables and supplementary files (Rummagene). Names were converted to human gene symbols, whatever the organism studied; row order is not kept.

Column: mmc1.docx-0-Gene_name
Genes (6): ARG1, CD163, NR4A3, MRC1, CXCL8, CXCL16

Column: mmc1.docx-1-Name
Genes (8): CXCL16, IL6, MRC1, ARG1, CXCL8, STAT6, NR4A3, JAK2
